Paper: PMC9868568
Source: Rummagene, which extracts columns of genes from supplementary tables. Genes are given as human symbols even where the study used another organism, and not in the table's order.

Column: Table1.XLSX-Sheet2-Table_S1_List_of_260_ERSGs
Caption: Click here for additional data file
Genes (258): CREB3, CREB3L1, CLGN, SEL1L, TNFRSF10B, ECPAS, HSPA1A, UGGT2, NCK2, ERP29, SELENOS, CERT1, FGF21, COPS5, SDF2L1, NIBAN1, EIF2B5, FCGR2B, STC2, DERL2, MAN1A1, ATP2A3, ERMP1, EDEM2, RHBDD2, TMEM67, TMUB2, AGR2, JKAMP, PIK3R2, AMFR, DNAJB12, CAV1, RNFT2, UBE2G2, CANX, UFD1, ATXN3, PARP16, USP14, UBE2J1, RNF103, PIK3R1, THBS4, NHLRC1, SERP2, WFS1, CREB3L4, RNFT1, SRPX, TMUB1, GRINA, TP53, BAG6, NUPR1, ABCA7, ALOX5, GORASP2, PRKN, TMCO1, UFM1, MANF, ERLIN1, CFTR, EIF2S1, ALOX15, BAK1, NR1H2, DNAJC3, UBQLN1, HYOU1, MARCKS, ANKS4B, RCN3, UBXN4, DAB2IP, CLU, PTPN1, TMED2, RACK1, CCDC47, CEBPB, DDRGK1, SERP1, UGGT1, CTH, DNAJC10, FBXO2, XBP1, BBC3, ELAVL4, ATF4, FAM8A1, HERPUD1, TMX1, RNF139, MBTPS1, PDIA4, JUN, TRIM25, SEC61B, THBS1, ERP27, ATP2A1, TMEM33, UBQLN2, OS9, FBXO27, ANKZF1, LRRK2, SGTA, SVIP, TXNDC12, PPP1R15B, PPP2CB, RNF183, HERPUD2, NGLY1, AIFM1, QRICH1, DNAJB9, TTC23L, DDX3X, FBXO6, CDK5RAP3, CASP4, USP25, BCAP31, NFE2L2, UBAC2, UFC1, MAGEA3, RASGRF2, RASGRF1, BAX, SEC16A, PLA2G6, SYVN1, GET4, PARK7, TRAF2, UBA5, TRIB3, AUP1, USP19, EIF2AK2, DDIT3, NPLOC4, NRBF2, TBL2, MAN1B1, UBE4A, ERO1A, STT3B, PML, TMEM259, DNAJB2, EIF2AK3, APAF1, UBXN1, ATF6, LPCAT3, SERINC3, PMAIP1, BCL2L1, ITPR1, UMOD, PDX1, BCL2L11, TRIM13, PDIA6, NCCRP1, ERLIN2, DERL3, P4HB, SGTB, AQP11, NR1H3, UBXN8, PPP1R15A, TOR1A, SEL1L2, ERP44, EIF2AK4, USP13, PTPN2, TMTC3, DNAJC18, ATF3, RNF175, SIRT1, PDIA2, MAP3K5, PDIA3, PSMC6, TMBIM6, YOD1, FAF1, EDEM1, EP300, UFL1, RNF186, RHBDD1, CREB3L2, CCND1, ERLEC1, BRSK2, PIGBOS1, ATP2A2, ATF6B, FAF2, FLOT1, OPA1, DERL1, MBTPS2, UBXN6, ERN1, MARCHF6, CREB3L3, UBE2J2, FOXRED2, GSK3B, TMEM129, HSP90B1, VAPB, HM13, SCAMP5, SESN2, HSPA5, ABL1, STUB1, CXCL8, RNF121, TMEM117, BFAR, ATG10, SELENOK, DNAJB14, EIF4G1, FBXO44, UBXN10, BHLHA15, CALR3, ERN2, RNF185, CALR, BCL2, UBE4B, CREBZF, EDEM3, FBXO17, CHAC1, FICD, NCK1, BOK, TMTC4, VCP, RNF5
